Gene lists read by software from the paper's tables and supplementary files (Rummagene). Names were converted to human gene symbols, whatever the organism studied; row order is not kept.

Genes (7): CCN1, CCN2, GAPDH, IGF2BP2, LDHA, PKM, SLC2A1
Column: DataSheet_1.doc-1-Primer
Caption: The gene expression quantity was calculated using the 2−ΔΔCt method. The detail is in **Supplementary Tables S1, S2**  Click here for additional data file

Paper: PMC8515845
